Paper: PMC11898151
Gene lists read by software from the paper's tables and supplementary files (Rummagene). Names were converted to human gene symbols, whatever the organism studied; row order is not kept.

Column: animals-15-00663.nxml-Table_2-Gene
Genes (7): IGFBP2 CCND2 GAPDH BCL2 CDK2 PCNA CCND1
